Paper: PMC8994282
Source: Rummagene, which extracts columns of genes from supplementary tables. Genes are given as human symbols even where the study used another organism, and not in the table's order.

Column: 40360_2022_561_MOESM1_ESM.docx-0-ARHGEF39
Caption: We did bioinformatical analysis using a published RNA-seq dataset of MCF**1**  Additional file 1: Table S1. List of 51 cell-cycle genes. Table S2. List of DREAM targets. Table S3. List of pathways significantly up-regulated at 24 h after TGF-β treatment. Table S4. List of pathways significantly up-regulated at 48 h after TGF-β treatment
Genes (10): ATAD2, AURKB, BIRC5, BRCA1, BUB1, BUB1B, CCNA2, CCNB1, CCNB2, CCNE1

Column: 40360_2022_561_MOESM1_ESM.docx-0-CCNE2
Genes (10): CCNF, CDC20, CDC25A, CDC45, CDC6, CDK1, CDK2, CDKN3, CENPA, CENPE

Column: 40360_2022_561_MOESM1_ESM.docx-0-E2F1
Genes (10): ESCO2, GMNN, GTSE1, HJURP, HMMR, KIF11, KIF20B, KIF23, KIF4A, SACK1D

Column: 40360_2022_561_MOESM1_ESM.docx-0-MAD2L1
Genes (10): MCM2, MCM4, MCM5, MCM6, MKI67, MYBL2, NUF2, NUSAP1, PLK1, PRC1

Column: 40360_2022_561_MOESM1_ESM.docx-0-RFC3
Genes (6): RFC4, RRM2, TACC3, TOP2A, TPX2, UBE2C

Column: 40360_2022_561_MOESM1_ESM.docx-1-BUB1B
Genes (99): ANP32E, ARHGAP11A, ASPM, ATAD2, AURKA, AURKB, BIRC5, BLM, BORA, BRCA1, BUB1, CCDC150, CCNA2, CCNB1, CCNB2, CDC20, CDC25A, CDC25C, CDCA2, CDCA3, CDCA7, CDCA8, CDKN3, CENPE, CENPF, CENPL, CENPN, CENPO, CEP55, CHEK1, CIP2A, CIT, CKAP2L, DEPDC1, DEPDC1B, DIAPH3, DLGAP5, DTL, ESPL1, EXO1, FBXO5, GINS3, GTSE1, H2AX, HAUS6, HAUS8, HJURP, HMMR, INCENP, KIF11, KIF14, KIF15, KIF18A, KIF20A, KIF2C, KIF4A, KIFC1, LMNB1, MAD2L1, MCM5, MCM7, MDC1, NCAPH, NDC80, NEIL3, NEK2, NUF2, NUP35, NUSAP1, PBK, PIMREG, PLK1, PLK4, PRC1, PRR11, RACGAP1, RAD51AP1, RAD54L, RFC3, RFC5, RRM2, SACK1D, SCLT1, SGO1, SGO2, SHCBP1, SKA3, SMC4, SPAG5, SPC25, SPDL1, STIL, TICRR, TMPO, TPX2, TROAP, TTK, UBE2T, WDHD1

Column: 40360_2022_561_MOESM1_ESM.docx-1-OIP5
Genes (97): ARHGAP11B, ATAD5, BRCA2, C5orf34, CCDC77, CDC45, CDC6, CDK1, CENPH, CENPK, CENPM, CENPQ, CENPU, CEP152, CHEK2, CKS1B, CNOT9, DARS2, DBF4B, DDIAS, DDX11, DNA2, E2F2, EME1, ESCO2, EXOSC8, FAAP24, FAM111A, FANCB, FANCD2, FANCG, FANCM, FEN1, FIRRM, GINS1, GMNN, H2AC16, H3C2, H3C7, HASPIN, HAT1, HELLS, HMGB1, HROB, INTS7, IQGAP3, KIF24, KNL1, KNTC1, LSM5, MCM8, METTL4, MIS18BP1, MNS1, MTF2, MTFR2, MZT1, NDC1, NEMP1, NOP58, NPAT, NUCKS1, NUDCD2, NUP107, ORC1, ORC6, PARPBP, PCLAF, PCNT, PFAS, PIF1, POC1A, POC5, PSMC3IP, PTTG1, RAD51, RBL1, RNF26, RRM1, RTKN2, SASS6, SKA2, SMC2, TEDC1, TK1, TOP2A, TRAIP, TTF2, TTI1, UBE2S, USP37, WBP11, WDR62, XRCC2, YEATS4, ZGRF1, ZWINT

Column: 40360_2022_561_MOESM1_ESM.docx-1-HIST1H2AH
Genes (95): AFMID, ANLN, APOBEC3B, ARHGEF39, BARD1, BRD8, BRIP1, C4orf46, CCDC34, CDC25B, CDCA5, CENPA, CENPP, CKS2, CLSPN, CTDSPL2, DBF4, DCK, DCLRE1A, DCLRE1B, DCLRE1C, DSN1, DUT, DZIP3, EXOSC9, FAM110A, FAM76B, FANCI, FOXM1, FOXRED1, H2AC11, H2AZ1, H2BC13, HMGB2, IFT80, KIF20B, KIF22, KIF23, KMT5A, LIN54, LSM3, MASTL, MCM2, MCM3, MCM4, MELK, MIS18A, MKI67, MMS22L, MND1, MRE11, NCAPD2, NCAPD3, NCAPG, NCAPG2, NFATC2IP, NIF3L1, NUDT1, PCNA, POLA2, POLD1, POLE2, POLQ, PPIH, RAD18, RAD21, RAPGEF6, RDM1, RFC4, RFWD3, RIF1, RMI1, RNASEH2A, RTTN, SAE1, SLBP, SLF1, SMC3, SNRNP40, SNRPA, SNRPB, SPC24, SRSF1, STMN1, TCF19, TIMELESS, TIPIN, TOE1, TRIP13, UBE2C, UNG, USP1, XRCC4, ZNF684, ZWILCH

Column: 40360_2022_561_MOESM1_ESM.docx-1-ASF1B
Genes (98): ABCE1, AFG2A, AHCTF1, ALG10, ARL6IP1, BAZ1B, BCL2L12, BRIX1, BUB3, C2orf69, CACYBP, CCDC15, CCDC18, CCHCR1, CDC7, CDKN2D, CEP295, CEP57, CEP78, CHCHD3, CKAP2, CKAP5, CMC2, CSE1L, CWF19L1, DCAF16, DDX10, DDX21, DHFR, DNMT3B, DSCC1, ERI1, GEN1, GGH, H2AC14, H2AC6, H2AC8, H2BC17, H3C4, H3C8, H4C1, H4C3, HAUS5, HEATR1, HINT3, HNRNPA0, HNRNPA3, HNRNPAB, ING1, ITGB3BP, KHSRP, KPNB1, LIN9, LRR1, MIIP, MTBP, MTHFD1, MUTYH, MXD3, NASP, NCBP1, NET1, NUP155, NUP205, NUP43, NUP85, ORC3, PEX3, POP7, POU2F1, PRIM2, PRKDC, RAD1, RANGAP1, RHNO1, RMI2, RPA2, RSRC1, SFPQ, SFR1, SLC25A40, SLC3A2, SMC6, SP4, SRSF2, TAF1A, TBC1D31, TCERG1, TCP1, TMEM97, TRIM37, UCHL5, WEE1, ZNF367, ZNF473, ZNF530, ZNF551, ZRANB3

Column: 40360_2022_561_MOESM1_ESM.docx-1-NUP88
Genes (98): AAAS, ACTL6A, AEN, ARL13B, ARL6IP6, ATAD3B, ATF4, AUNIP, C1orf174, CBX3, CCNF, CDK2, CEP135, CHAF1A, CISD2, CMSS1, CPAP, CREBZF, CUL3, DCP2, DDX20, DNAJC9, DOLPP1, DTYMK, E2F8, EIF2AK3, FAM111B, FUS, G2E3, GAS2L3, GGCT, GINS2, GINS4, GPD2, GPSM2, GRWD1, GTF3C2, GTPBP3, H2AC13, H2AC15, H2AC17, H2AC20, H2AC7, H2AZ2, H2BC14, H2BC9, H3C3, HIRIP3, HLTF, HMBS, HNRNPA1, HNRNPA2B1, INIP, KAT7, KCTD9, LARP7, LIN52, MARCKS, MCM10, MCM6, MED30, METTL2B, MIS12, MRTO4, MSH3, NEDD1, NOLC1, NUP93, OARD1, ORC2, PALB2, PARP2, PIGK, PIM1, POLA1, POLD3, POLE3, POLR1E, R3HDM1, RAD51C, RAD54B, RAD9A, RDX, REEP4, SEC22C, SP1, SRSF7, SUPT16H, TAF5, TDP1, TOP1, UBE2D3, VRK1, WDR76, WRAP53, XRCC1, ZNFX1, ZW10

Column: 40360_2022_561_MOESM1_ESM.docx-1-NUP50
Genes (99): ABHD2, AK2, AMD1, ARHGAP19, ATP23, C18orf54, C9orf40, CASP2, CDCA4, CDK5RAP2, CDT1, CENPC, CNOT1, COQ7, DEK, DNMT1, DR1, E2F1, E2F7, ECT2, ERCC6L, FAM161A, FANCC, FANCL, FIGNL1, FKBPL, GABPB1, GABPB2, GART, GNL3, GSTCD, H2AC25, H2BC21, H3C10, HAUS3, HNRNPH1, JADE1, JPT1, KIF18B, KIF2A, KPNA2, L3MBTL2, LBR, LONP1, LYRM7, MAGOHB, MAP3K20, MPHOSPH9, MRPL17, MSH2, MSH6, MYBL2, MYC, NAA15, NCAPH2, NTAQ1, NUP160, OBI1, ODF2, OPA1, PASK, PHF19, PKMYT1, POLR3K, RANBP1, RBBP4, RBBP6, RBM8A, RCC1, RFC2, RHEB, RPL39L, RUNX1, SAPCD2, SF3B3, SKA1, SKP2, SLC25A19, SMCHD1, SSRP1, SUV39H2, SUZ12, SYNCRIP, TACC3, TCOF1, TMEM18, TMEM209, TOPBP1, TRA2B, TRIM45, TRIM59, TUBB, UACA, UHRF1, USP28, XTBD1, ZMYM1, ZNF146, ZNF45

Column: 40360_2022_561_MOESM1_ESM.docx-1-SNRPD1
Genes (99): AARS1, AGPAT5, ARRB2, ASXL1, ATAD3A, ATF2, ATF7IP, AZIN1, BCLAF1, CAND1, CARHSP1, CASP8AP2, CBX5, CCDC14, CCT5, CDKAL1, CENPW, CEP192, CEP57L1, CEP72, CHRAC1, CHTF18, CKLF, CTCF, DDX39A, DHTKD1, DHX15, DYRK1A, ELP5, EWSR1, FAF1, FBXO4, FIGN, FN3KRP, FZR1, GATAD2A, GPR19, H1-5, H2AC21, H4C5, H4C9, HAUS1, HAUS4, HDGF, HMGB3, HMGXB4, HNRNPF, HNRNPR, HNRNPU, HS2ST1, IPO11, LCORL, LNPK, LRRC45, LRRCC1, MTRFR, MYBL1, MYO19, NAPEPLD, NCOA5, NUP153, NUP62, NUP98, NXT1, PBX3, PHTF2, PIGW, PKP4, POLE, POLR1F, PPP3R1, PRIMPOL, PTBP1, RECQL4, RFC1, RNASEH2B, SAAL1, SAP30, SAXO6, SIVA1, SLC16A1, SLC29A1, SMC1A, SMPD4, SRSF10, STAG1, SUV39H1, TEDC2, TFAP4, TFDP1, TOMM40, TOP3A, TSEN15, TTLL4, UBR7, ZNF100, ZNF273, ZNF680, ZNF714

Column: 40360_2022_561_MOESM1_ESM.docx-1-GARS
Genes (97): ANKRD17, BTG1, BYSL, C5orf24, CCSAP, CDCA7L, CDK4, CDKN2C, CLN6, COX20, CWC27, CYP51A1, DBP, DPYSL2, EXOSC2, EXOSC3, FANCA, FANCE, FKBP5, GPATCH4, GPR137C, GRK6, H1-2, H4C8, HAUS2, HAUS7, HMGN2, HNRNPD, HNRNPDL, HNRNPH3, HSPA8, HSPD1, HSPE1, HYLS1, IFRD2, JUND, KATNA1, KHDRBS1, KLHL23, KNOP1, KNSTRN, LAS1L, LSM4, MAT2A, NOC3L, NRGN, NSD2, NUP54, NUP58, PAICS, PBRM1, PCF11, PDS5B, PNRC2, PPAT, PRIM1, PRPF4, PSIP1, PSRC1, PYCR3, RAB8A, RASSF1, RNPS1, RPIA, RPS6KA5, RRP9, RSBN1, SEC14L1, SERTAD3, SLC25A36, SLF2, SMARCC1, SMC5, SMIM14, SNRNP25, SRRM1, SS18, SSBP2, STAT1, TCEA1, THAP12, TNPO2, TOB2, TONSL, TOR1AIP1, TTF1, TUBA1C, TUBD1, USP53, WDR46, WRN, XRCC3, ZMYND19, ZNF107, ZNF24, ZNF267, ZNF92

Column: 40360_2022_561_MOESM1_ESM.docx-1-EHBP1
Genes (97): ABCB10, ABHD10, ACACA, ACD, ACP1, AHI1, ALMS1, ANAPC1, ARID2, BCS1L, BIRC6, BMPR1A, CAD, CCNE1, CDR2, CEP83, CEP85, CEP97, CLIC4, CNTROB, DCAF15, DGCR8, EBAG9, EBP, EIF3A, EMG1, EXOSC5, FAR1, FASTKD4, GPR180, GRPEL2, GTPBP2, H2AC4, H3C12, H4C13, H4C4, HCFC1, HSPA9, IFRD1, IFT25, ILF3, IQCB1, KHK, KPNA3, LDLR, MAZ, MEIS2, MRPS18B, MYADM, NAP1L1, NSMCE4A, NT5C3A, NUDC, NUFIP2, OXNAD1, PAFAH1B3, PATL1, PGAP2, PGP, PIGA, POLD2, PPAN-P2RY11, PRKAA1, PTBP2, PTGES3, RAD23A, RAD23B, RAD51B, RNF2, RPL22L1, SENP1, SHMT2, SIN3A, SLC1A4, SLC1A5, SLC38A1, SLFN11, SMNDC1, SPAG9, SPATS2, SRSF3, STIP1, TARS1, TEX30, THRAP3, TMEM109, TMEM138, TMEM39B, UBE2R2, USP39, WDR4, ZBTB14, ZNF138, ZNF184, ZNF207, ZNF695, ZNF85

Column: 40360_2022_561_MOESM1_ESM.docx-1-C2orf43
Genes (69): ANKRA2, AP2B1, ARRDC3, BCAR3, CDC42EP4, CEP20, CFLAR, DCAF1, DCPS, DDX46, EAF2, EFHC1, EIF3B, EIF4E, ETV5, EXOC4, EZH2, FBXL20, FKBP7, FNBP4, FRAT2, G3BP1, GADD45A, GPATCH11, H1-3, H3C13, H3C15, HACD2, HADH, HSP90AA1, IFIH1, IFNAR1, KDM1A, KLHDC4, LCMT2, LIAS, MACIR, METTL16, MRPL3, NF2, NIPBL, NOTCH2, PKNOX1, PLSCR1, PMAIP1, PMF1, PNN, PPP1R10, PPP3CB, RFT1, RMND1, RNPC3, RUMY4, SMARCA5, STK17B, TCTN2, THEM4, THOC1, TMX1, TNPO3, TP53INP1, TUBG1, TXNDC12, UTP15, UTP4, VPS26C, ZNF518A, ZNF587, ZNF724
